Paper: PMC10562375
Source: Rummagene, which extracts columns of genes from supplementary tables. Genes are given as human symbols even where the study used another organism, and not in the table's order.

Column: 41598_2023_43988_MOESM1_ESM.docx-5-Gene
Caption: SM (d18:2/14:0) were found (Fig. 3C,D). Other biomarkers are shown in Fig. S4, Table **S3**  Supplementary Information
Genes (24): ALK, ALPL, CD36, CDK2, CGA, CHL1, CIP2A, CXCL9, ERBB3, FABP4, HBB, HMOX1, IGF2, IL10, ITGA1, KNTC1, MFAP4, MGST1, NXN, S100A9, SERPINE1, TCF7L2, UBE2C, UNC5D

Column: 41598_2023_Article_43988.nxml--Gene
Caption: transcriptomics and metabolomics data (Table 5). These altered pathways can be visualized in Fig. **6**  Related differentially expressed genes by joint-pathway analysisADH1AAGPAT1AGXTALAS2AOC3AOX1ARG1ASS1BHMTCA1CDK2CHDHCYP1A1CYP2J2CYP3A4DGAT2DGKBDHRS9FBP1GPAMHK2HSD17B6LRATNOS1OTCPCK1PKLRPLA2G2CPNPLA2S100A9SDSUNC5D
Genes (32): ADH1A, AGPAT1, AGXT, ALAS2, AOC3, AOX1, ARG1, ASS1, BHMT, CA1, CDK2, CHDH, CYP1A1, CYP2J2, CYP3A4, DGAT2, DGKB, DHRS9, FBP1, GPAM, HK2, HSD17B6, LRAT, NOS1, OTC, PCK1, PKLR, PLA2G2C, PNPLA2, S100A9, SDS, UNC5D
